Paper: PMC5103372
Gene lists read by software from the paper's tables and supplementary files (Rummagene). Names were converted to human gene symbols, whatever the organism studied; row order is not kept.

Column: 13287_2016_418_MOESM1_ESM.docx-1-Antibodies
Genes (8): PECAM1, PTPRC, CDH5, NT5E, ITGB1, THY1, PROM1, ALCAM
